Paper: PMC13518223
Source: Rummagene, which extracts columns of genes from supplementary tables. Genes are given as human symbols even where the study used another organism, and not in the table's order.

Column: 41586_2026_10791_MOESM1_ESM.pdf-0-Unnamed_1
Genes (13): MMP2, CCL20, CXCL10, CXCL8, ACLY, MPC2, IL6, MPC1, ISG15, OAS1, TBP, CCL2, CX3CL1
